Paper: PMC9768580
Gene lists read by software from the paper's tables and supplementary files (Rummagene). Names were converted to human gene symbols, whatever the organism studied; row order is not kept.

Column: mmc2.xlsx-Sheet1-Unnamed_1
Caption: Table S1. The Applied Biosystems TaqMan Human Stem Cell Pluripotency Gene Expression Array Delta-Ct values, related to Figure 2
Genes (85): REST, TH, GRB7, CDX2, SFRP2, LAMC1, LAMB1, PECAM1, COL2A1, PODXL, WT1, GATA6, TERT, TBXT, SERPINA1, LEFTY2, FLT1, NOG, CRABP2, POU5F1, MYF5, SOX17, CD9, PTF1A, LIN28A, EOMES, KRT1, CRIPTO, AFP, SYP, IAPP, LIFR, IFITM1, CDH5, HBZ, PDX1, SYCP3, FOXD3, GDF3, SST, NODAL, GCG, SOX2, FN1, KIT, RUNX2, DNMT3B, MYOD1, BRIX1, GBX2, SEMA3A, NEUROD1, CD34, GABRB3, NR6A1, TAT, MNX1, OLIG2, COMMD3, NES, ISL1, LAMA1, LEFTY1, PTEN, TFCP2L1, GCM1, NPPA, INS, ZFP42, IFITM2, FOXA2, UTF1, GAL, GFAP, DES, FGF5, NR5A2, DDX4, PAX6, IL6ST, HBB, GATA4, COL1A1, PAX4, FGF4

Column: mmc4.xlsx-DEGs_upregulated_in_LN-hPSCs-Unnamed_2
Caption: Table S3. Differentially expressed genes between LN-hPSCs and conventional/primed hPSCs, related to Figure 2
Genes (300): APOBEC3B, CASZ1, CD79B, RASSF5, ITPR2, IL1RAPL2, DNER, INHBA, LMO3, VWC2, SPP1, RASGRP4, ELAVL3, ADAMTS16, KLHDC7A, TRIM43, ADIRF, EMP3, ELFN1, MAGEB2, PTCHD1, LRRC4B, AADACL3, CNTN2, TBC1D10C, TNNT2, ANKRD45, SLCO4A1, HS3ST2, LRRN3, H2BC11, SPATS2L, BRINP2, KDR, PCDHGC4, TAF7L, TMEFF2, CHRD, SREBF1, UPK3B, COL11A1, TMEM151B, SLC15A3, ABCG2, HBA2, SSTR3, TMEM132B, GLIPR1L1, KHDC3L, PARVG, FOXL2, MAP2, PCDHGA6, MYO1F, TIGD7, FAT3, ANKRD33B, MMP16, ACSS2, MYMX, MGAT3, ADCY5, TACR3, ZSCAN4, ZNF835, S100B, PLAT, MME, FABP3, FAT2, LRRC3B, C16orf89, MYLIP, TRIML2, LRRC55, PCDHGB3, DGKK, PTGS1, SYT2, ZSCAN1, ZNF680, ADCY8, FDPS, GPR158, ATP1A2, TNN, CMBL, PDE4B, ERG, ZNF37A, CPNE8, NRXN2, CPNE4, S1PR5, SLIT2, MAFA, IGSF10, BBS9, IRF4, TIFA, DUSP26, UNC13A, SPIB, RAB13, SOCS1, GALNT9, VGF, SHC3, ACAT2, IFI30, GJB5, HMCN1, PHYHIP, GABRA3, TMC1, ALPG, MRGPRF, NPR1, CRLF1, TMEM59L, GPR162, FABP7, ADGRB1, CHRNB2, ATP2A3, VSNL1, DLL3, MAG, CHRNA4, ZNF667, FGFBP3, IFI6, MOB3C, IL21R, SEMG1, SYP, SNPH, CXCL6, DLGAP3, LRFN2, SUSD4, ANKHD1-EIF4EBP3, PLA2G3, GRIA4, FGFBP1, FLRT1, ZDHHC14, H4C14, MISP, LHFPL6, TMEM271, OPTC, ZNF99, CACNG8, EDA2R, IL10RA, CDH5, ASB9, NR5A2, CCBE1, SLC24A3, PCDHGA1, VN1R1, CNTFR, FAS, PPP3CA, CD53, TRIM64B, ZNF560, LSAMP, ARSJ, BTBD17, ANKRD36B, KLK5, INSIG1, EBI3, RFPL4B, BGN, TMEM139, ZNF583, GSG1L, CD4, COL1A1, APCDD1L, CAPN11, SCG2, NLRP4, TMEM63C, RAB33A, GDPD5, SCUBE1, KCNT1, MYL10, SLITRK1, RNF144B, TRIM49, DNM3, DTX1, NHSL2, RASGRP2, H1-2, ESRRB, TEX13C, PHLDA3, HDGFL1, KIAA0408, ATP2B3, TSHZ3, APELA, HRH2, PTN, ZDHHC22, CPNE2, LCTL, MS4A12, CBR3, KREMEN2, ZNF229, TDRD6, CASQ1, SNCG, HBA1, RASD2, H2AC25, ANK1, CARD11, WNT2B, LOC400499, LYG1, SCN4B, C1orf94, FOXL2NB, ASTN1, GRIA1, AHSP, CCDC172, SLC38A4, CLC, LRRC10B, SLC8A3, HSD17B7, OR5H14, SYNGR1, B4GALNT1, ABCG1, GJD3, PCDHGB5, S100A4, GABRA5, KNL1, DAZL, RIPOR2, C11orf87, PLXNB3, ZNF467, HMGCS1, ERICH5, RASL11A, CORO2B, TMEM163, DDR2, ARHGAP23, NAT2, APOBEC3H, CMKLR1, MMP17, MPZ, HPDL, KRTAP5-11, P2RX5, TIE1, PPP1R17, CYP2C8, BEGAIN, CPLX2, NTNG1, PITPNM3, TCEAL2, SPATA12, CD52, CX3CL1, TNIK, BLACAT1, KCND3, DMRTB1, H3C8, SHANK1, RORB, TLR4, INSYN1, RPRML, NGFR, TMEM26, NIBAN1, GABRD, GFAP, CFAP92, DPPA5, WIF1, PIPOX

Column: mmc4.xlsx-DEGs_upregulated_in_LN-hPSCs-Unnamed_3
Caption: Table S3. Differentially expressed genes between LN-hPSCs and conventional/primed hPSCs, related to Figure 2
Genes (301): CMBL, S1PR5, SPP1, ZSCAN4, NTNG1, PITPNM3, CFAP92, BRINP2, BLACAT1, SUSD4, PCDHGC4, DTX1, MMP16, RIPOR2, UNC13A, ASTN1, LYG1, MAFA, MISP, PTCHD1, TMC1, PPP3CA, FGFBP3, ERICH5, SYP, FOXL2, DLGAP3, DAZL, C16orf89, ASB9, CPNE2, CHRNA4, B4GALNT1, INHBA, ZNF680, GABRA3, ATP2A3, IL21R, NGFR, ANKRD33B, CASQ1, CPNE4, ALPG, DDR2, VSNL1, CARD11, CHRNB2, MYMX, TLR4, H3C8, CACNG8, TIGD7, PIPOX, CCBE1, SCN4B, TCEAL2, LRRC10B, VGF, ATP1A2, GLIPR1L1, DLL3, UPK3B, LRRC4B, INSIG1, CRLF1, DNER, ESRRB, GFAP, H1-2, ARHGAP23, AHSP, FAS, SYNGR1, FABP7, RAB33A, BGN, LHFPL6, SPIB, BTBD17, CD53, HSD17B7, H2AC25, SLIT2, RASSF5, FAT3, GRIA4, CD79B, COL1A1, EDA2R, RAB13, KLK5, NCOR2, TMEM59L, INSYN1, BBS9, LRRC3B, ANKRD36B, CD52, CASZ1, TIFA, WIF1, TIE1, ZNF583, IL1RAPL2, HPDL, DNM3, PTGS1, GPR162, MOB3C, SLC15A3, CNTFR, PCDHGA1, MYLIP, ADCY8, H2BC11, ZDHHC22, BEGAIN, RASGRP2, ADAMTS16, ERG, ARSJ, COL11A1, MPZ, SNCG, PHYHIP, DPPA5, VWC2, IRF4, KLHDC7A, ATP2B3, ACSS2, NPR1, ADGRB1, PCDHGB3, ABCG2, LCTL, SSTR3, TSHZ3, KRTAP5-11, RNF144B, MAGEB2, AADACL3, GALNT9, GPR158, CLC, SLITRK1, H2AC19, H4C14, PCDHGA6, NIBAN1, ZNF667, LRRN3, MMP17, TMEFF2, ELFN1, SHANK1, S100B, NR5A2, HMCN1, MAP2, GSG1L, CORO2B, IFI30, TRIM49, ZDHHC14, FDPS, CPNE8, TACR3, APOBEC3H, CAPN11, ZNF560, PLA2G3, NRXN2, ACAT2, PCDHGB5, EBI3, TRIM43, HBA1, FABP3, PHLDA3, SYT2, DGKK, IL10RA, SREBF1, KDR, CX3CL1, TMEM26, CCDC172, TAF7L, SLC38A4, TBC1D10C, ZNF99, ZNF37A, RASD2, RORB, FLRT1, NLRP4, CNTN2, PTN, ABCG1, NHSL2, OR5H14, SNPH, KREMEN2, LMO3, ITPR2, CHRD, HMGCS1, ELAVL3, SEMG1, ADCY5, PLXNB3, GJB5, MAG, SCG2, CDH5, ANKHD1-EIF4EBP3, PLAT, PDE4B, APCDD1L, KNL1, HDGFL1, C1orf94, S100A4, MME, TMEM163, ADIRF, ANK1, MRGPRF, HBA2, KIAA0408, TMEM132B, SOCS1, IFI6, SLCO4A1, RFPL4B, SPATA12, ZNF229, GABRA5, ZNF467, APOBEC3B, APELA, LSAMP, CPLX2, IGSF10, WNT2B, FOXL2NB, TNN, LRFN2, PARVG, CYP2C8, SLC8A3, ZNF835, KHDC3L, NAT2, OPTC, ANKRD45, MS4A12, TDRD6, TMEM271, SPATS2L, FAT2, DUSP26, CD4, CMKLR1, ZSCAN1, GABRD, HS3ST2, TNIK, TNNT2, EMP3, TEX13C, KCNT1, MGAT3, GJD3, PPP1R17, SCUBE1, SHC3, SLC24A3, RASGRP4, RPRML, LRRC55, CBR3, MYL10, TMEM139, DMRTB1, KCND3, TMEM63C, TRIM64B, CXCL6, TMEM151B, C11orf87, MYO1F, TRIML2, GDPD5, P2RX5, FGFBP1, RASL11A, VN1R1, GRIA1, HRH2

Column: mmc4.xlsx-DEGs_downregulated_in_LN-hPSCs-Unnamed_2
Caption: Table S3. Differentially expressed genes between LN-hPSCs and conventional/primed hPSCs, related to Figure 2
Genes (515): HNF1B, PRRT1B, TSKU, GREM2, SLC6A2, SPRR3, MGAT4C, ADGRF4, TRPA1, FAM20A, DOCK8, KCNJ13, CCDC92, COL4A6, COXFA4L2, DDIT4, APOA1, ANKRD1, B4GALT1, TLN2, HS3ST3A1, HHEX, NRN1, MT1M, MSX1, MSR1, ENC1, MIXL1, FLRT3, MT1X, AKR1E2, NOXA1, LOC124900286, FAM167A, RARB, TAGLN, CCDC81, NATD1, HAAO, FN1, PDZK1, CHRNA10, ACTC1, ADAMTS9, STOX2, SP5, MT2A, UNC93A, TMPRSS13, PMEPA1, VIPR2, RNASE1, CST1, GPCPD1, EFL1, SLC40A1, MEIS1, SOAT2, FOSL2, F2, TBXT, ALB, GNAL, EPHB3, CGA, VEGFA, DUSP2, ACKR3, COLEC12, FAM89A, NR4A2, CSF1R, CCKBR, AGPAT3, PRSS51, ITPRID1, KIF25, R3HDM2, GPR37, VTN, GJA10, KCNV2, CXCR4, CCDC183, F10, FGG, SOWAHB, PORCN, HOXD8, HLX, LAMC3, ECM1, RSPO3, LEFTY1, EGR3, USP53, PRDM1, KLF11, SPOCK3, DUSP15, TFF1, DNAJC22, CD34, ATF3, MT1A, ACADSB, RASSF6, STK32A, MXRA5, LRRC24, DIO3, EBF2, COL5A2, MYCT1, ARHGAP40, DLC1, TRADD, GPC6, SGMS2, ZMAT1, MGST2, FILIP1L, TNNC1, AJM1, ECM2, TBC1D9, FOXF2, TMPRSS11E, HMGCS2, ANGPTL4, ASB5, TMC7, ZNF571, ITGB6, SETD7, A1CF, DSCAM, CD300E, PLCXD3, DUSP4, HSPG2, LBH, ISX, ACOX3, GSTA2, TMEM88, S1PR3, MAN1A1, ZBTB16, DPP10, S100A14, STC1, GPR55, FZD4, FST, GSTA1, ACTA1, BMP7, MAML3, NEXN, MCF2L2, PLCXD2, PCDH7, DPP4, CHAC1, KCNJ16, F3, IL18R1, NR4A3, UPK1A, SEMA5A, CER1, TTR, TPK1, IGFBP5, GADD45A, HSD17B2, SLC1A1, FGF17, MSX2, TBX20, JCAD, AMHR2, ARHGAP24, AGFG2, MTUS1, OVOL2, LHX1, KLF5, FGB, EPSTI1, ZNF763, NPPB, C10orf95, PAX9, MNX1, NRG2, SPOCK1, CNTN6, CCL2, TLCD4, PAX6, BMPER, CDKN2B, SLC39A5, IL32, LOC122455342, COL4A1, EHHADH, PRRX1, MT1H, LRRTM1, GSTO2, FOXQ1, GRK1, FOXD1, ULBP1, FRAT1, ACSM4, RGS8, DPYD, FGA, PLIN2, MATN3, BIK, APOA2, NR4A1, SLC30A2, RAI1, CAPN13, PITX1, NOSTRIN, FMO5, MARCHF11, ROR2, GATA3, GPR87, GATA6, AMOT, SLC44A2, MT1E, THSD7B, SOX17, LYPD6B, PLXNA2, S100A16, MYL3, WFIKKN2, NDNF, SCNN1G, LRRC3, FBN2, KLF10, FOS, TK2, AKR1D1, SLC6A4, JUN, HABP2, FRZB, APOB, HP, PLSCR2, SHH, FOLR1, FOXA1, ARRDC4, TCEA3, FAM13C, FZD5, KDM6B, ALPK2, FBXL8, ARSG, SMAD6, LRRC7, HIVEP1, RBM24, TBX3, WNT16, ZFP36, BMP6, KLF9, MEPE, RBP5, RHOBTB3, TSGA10IP, CNGA4, TNFRSF19, PRLR, RASSF10, NXPH4, NOG, TCIM, MYOF, MACROH2A2, RTN4RL1, LMNTD1, STC2, SLC16A14, PCDH10, FAM184A, NAALADL1, SLC5A9, ADAM28, USP2, BNIP5, NAB2, LRIG3, GPR183, EOMES, MLLT6, FKBP9, GUCY1A1, AKR1B10, ASMT, PDE10A, TNFAIP3, SLC16A6, MKX, ISL2, NTN4, SERPIND1, THNSL2, NPHS1, MYORG, CLMP, ANGPT2, INTU, BMP8A, WLS, MAN2B2, FGF8, SLCO2B1, LEFTY2, PLAGL1, AIRE, SOAT1, OLIG3, FZD8, DUSP9, ETS2, SYN3, ACE2, SLC24A1, ABCC6, SERPINB9, SMPD1, ANKDD1B, HSD17B14, MSMB, LAMP3, TMEM144, ST6GALNAC2, HHIP, CLDN18, CTSE, CUBN, SPSB1, MANEA, CYP27B1, CLDN1, MYO15B, MTTP, GLIPR2, CDH2, PPM1K, ANKRD34A, PITX2, CPT1A, APOA4, COL9A2, SERPINA1, CALCR, YPEL2, MOK, NR0B1, HPX, EDNRA, CFAP96, THBS1, VCAM1, CACNA1E, PRSS1, KCNJ6, BMP2, ELL2, HAS2, CYP26A1, GATA4, PYGO1, ARL4D, PPP1R16B, PGM5, EFEMP2, GAB2, SHC2, A2M, GJB1, IHH, EVX1, HNF4A, NODAL, SLC16A9, SEZ6L, ITPRIPL2, SLCO2A1, FTCDNL1, DDIT3, CLIP4, EGR4, EGFLAM, ADAM19, ST8SIA4, TNRC18, SLC16A12, TACSTD2, PDE4D, C20orf204, BHLHE40, SPATA25, CLTRN, TGFB2, CLCF1, SEMA3D, ITGA11, ZNF44, PTGR1, CLDN11, PDK4, SERPINE2, SCEL, PDE11A, VWA3B, ENPEP, MYL4, GATM, FREM1, ADAMTS18, TMEM150C, DUSP1, DKK1, ERBB4, ATP12A, SLC6A19, TMOD1, TDRD7, IL1R1, BMP5, NPNT, KCNK12, ZNF518B, ATP6V0D2, CPLX3, MEGF9, SMIM43, CLSTN2, GRIA3, MYO3B, HOXD10, C5, CYP26C1, PSKH2, EYA2, MYL7, EMILIN2, LGR5, GAD1, ALDH1A3, SYNE3, GPX2, BACE1, CTSB, TRPC7, PKHD1, RAB3C, LRIT3, PDLIM3, ALDH1A1, SH3RF2, FOXI2, KLF8, PLA2G12B, FANK1, TRIM38, C19orf85, ARRDC3, GMPR, CYP27A1, CST2, DACT2, DDIT4L, GPR50, CST4, RNF152, TRABD2B, BTG2, SERPINB6, MT1F, CLVS2, ISL1, SYTL5, GSC, HES4, TIMP3, ZNF497, PRSS2, PER2, MT1G, CNNM1, RIN2, SLC6A15, KIF26B, GASK1B, ZBBX

Column: mmc4.xlsx-DEGs_downregulated_in_LN-hPSCs-Unnamed_3
Caption: Table S3. Differentially expressed genes between LN-hPSCs and conventional/primed hPSCs, related to Figure 2
Genes (513): C19orf85, PAX9, AGFG2, EMILIN2, FOXD1, PITX2, TLCD4, SYN3, SEZ6L, SPATA25, JCAD, GPR183, CCDC92, ITPRIPL2, ITGB6, GATA3, AJM1, DPP10, SCEL, CST4, TMEM88, INTU, ANGPT2, RASSF10, SERPINA1, CDH2, SP5, AKR1D1, GREM2, SYNE3, CNNM1, PYGO1, PDZK1, OVOL2, FGF17, TCIM, TMEM144, GRIA3, MEGF9, AMOT, DDIT4, CCL2, CAPN13, ALPK2, GMPR, NR0B1, TBX20, NR4A1, IL1R1, RARB, FAM184A, CLDN1, KIF25, FOXF2, ZNF497, HHEX, MYO15B, MCF2L2, CLSTN2, MYL3, GPX2, SEMA3D, THSD7B, ADAM19, GUCY1A1, SOX17, GASK1B, THBS1, CNTN6, MYL4, ALDH1A3, RNF152, SETD7, FZD5, TRPC7, RIN2, CPLX3, USP2, TNFAIP3, GATM, ELL2, F3, PLXNA2, CTSE, ULBP1, ATF3, WLS, B4GALT1, DUSP2, CLTRN, PLIN2, EBF2, APOB, SMAD6, BMP8A, ATP12A, TACSTD2, BNIP5, CCDC81, KLF8, TBX3, TBC1D9, EFL1, NEXN, HSD17B2, HS3ST3A1, MT1E, SERPINB9, LRRC7, GPR87, FBN2, TPK1, ACTA1, FOS, NRG2, MAML3, SMIM43, PDLIM3, CUBN, IHH, HES4, SLC5A9, FBXL8, MSX2, BMP2, DDIT3, ANGPTL4, GJA10, SPSB1, ZNF763, ANKRD1, KCNJ16, NPHS1, CER1, PMEPA1, VIPR2, ABCC6, CD34, NPPB, RTN4RL1, F2, HOXD8, FAM167A, GSTA1, A1CF, EYA2, COLEC12, PRRT1B, EGR4, AIRE, TMEM150C, EOMES, FOXQ1, PRDM1, ZNF44, LYPD6B, LEFTY2, HHIP, NAB2, PITX1, TNFRSF19, R3HDM2, GPR37, GJB1, SLCO2B1, ECM2, ACOX3, COXFA4L2, CTSB, HAAO, MYO3B, DOCK8, CCKBR, RBM24, VCAM1, PCDH7, NRN1, NODAL, USP53, ADAMTS18, BMP5, CACNA1E, MGAT4C, S100A14, TMC7, MSX1, FZD8, SGMS2, STK32A, HNF1B, ECM1, MKX, KLF5, KCNV2, PDE4D, THNSL2, SERPINE2, TRABD2B, PKHD1, ADAM28, ISL2, SMPD1, KIF26B, AKR1B10, FZD4, SLC6A15, SLC6A2, TNRC18, PLSCR2, MATN3, ARHGAP40, MT2A, CLIP4, EFEMP2, ITPRID1, ZNF518B, MEIS1, DSCAM, ARHGAP24, BTG2, BHLHE40, PRRX1, STOX2, MT1F, MNX1, CDKN2B, FGF8, GSTO2, FGG, SLC16A14, TRADD, SLCO2A1, COL4A6, FOXA1, DUSP4, SH3RF2, MAN1A1, F10, GPCPD1, ALDH1A1, RSPO3, MEPE, NAALADL1, TTR, NOSTRIN, ARRDC3, CHRNA10, TSGA10IP, C10orf95, HAS2, ENC1, MSMB, LRIT3, BACE1, MT1G, KLF11, MAN2B2, BIK, IL32, ITGA11, PRSS1, HSD17B14, MTUS1, TBXT, EVX1, VEGFA, PER2, PLAGL1, SLC16A12, ST6GALNAC2, ARL4D, AGPAT3, CALCR, FST, LAMP3, FAM20A, FN1, GATA6, DACT2, MOK, TRPA1, YPEL2, ATP6V0D2, TMPRSS13, COL4A1, EHHADH, ETS2, GPR55, LRRTM1, KLF10, GPR50, BMP6, TNNC1, A2M, BMPER, SERPIND1, FOLR1, NOG, CST2, LRRC3, MARCHF11, CD300E, SLC16A6, AKR1E2, TIMP3, FAM89A, ACSM4, GSC, SPOCK1, EGR3, RASSF6, VTN, GAB2, ZBBX, RBP5, VWA3B, ARSG, SLC24A1, GRK1, HLX, PPP1R16B, GSTA2, COL9A2, ACADSB, ZBTB16, CYP26C1, CLCF1, ADAMTS9, CPT1A, STC1, S1PR3, PCDH10, SLC16A9, TMOD1, DDIT4L, MXRA5, CYP27B1, GLIPR2, PRSS2, DIO3, KLF9, MTTP, SEMA5A, MIXL1, TMPRSS11E, LHX1, NATD1, C20orf204, CGA, WNT16, EGFLAM, TAGLN, PDE11A, MLLT6, ST8SIA4, TDRD7, GAD1, C5, JUN, FKBP9, DPYD, ISL1, DUSP1, LAMC3, SHC2, SLC40A1, MT1M, PSKH2, MT1H, ACE2, CNGA4, CLDN18, NBL1, LRRC24, FOXI2, PLCXD3, DLC1, ACTC1, SYTL5, GPC6, ENPEP, KCNK12, ANKRD34A, PRLR, LGR5, PGM5, NXPH4, FRZB, MGST2, FGB, FOSL2, FLRT3, FGA, HIVEP1, HPX, ROR2, SHH, DKK1, LMNTD1, RGS8, PORCN, GADD45A, EPHB3, MANEA, HABP2, IGFBP5, CFAP96, DPP4, RHOBTB3, FTCDNL1, S100A16, RAI1, ZFP36, SLC6A4, ARRDC4, NPNT, PRSS51, TCEA3, SOAT1, LEFTY1, SLC30A2, TK2, AMHR2, COL5A2, TRIM38, TSKU, NOXA1, ZNF571, CYP27A1, FANK1, FMO5, OLIG3, TGFB2, KDM6B, SLC39A5, MSR1, SPOCK3, SOAT2, CLDN11, ANKDD1B, ERBB4, PDE10A, CST1, CLVS2, APOA2, KCNJ13, FAM13C, UNC93A, HSPG2, PLA2G12B, SCNN1G, ASB5, DUSP9, SLC1A1, PDK4, LBH, DNAJC22, LRIG3, RNASE1, ASMT, HP, RAB3C, GNAL, CHAC1, BMP7, KCNJ6, NR4A3, SPRR3, HMGCS2, FILIP1L, DUSP15, HNF4A, TFF1, CSF1R, UPK1A, ADGRF4, MYCT1, CLMP, APOA4, NR4A2, APOA1, CYP26A1, MT1A, EPSTI1, IL18R1, WFIKKN2, MYOF, SLC44A2, HOXD10, NTN4, PTGR1, SLC6A19, FRAT1, ALB, TLN2, PLCXD2, GATA4, ZMAT1, EDNRA, NDNF, PAX6, CCDC183, CXCR4, MACROH2A2, MT1X, SOWAHB, MYL7, MYORG, ISX, SERPINB6, FREM1, ACKR3, STC2

Column: mmc5.xlsx-hyper-methylated_DMRs-Unnamed_14
Caption: Table S4. Differentially methylated regions between LN-hPSCs and conventional/primed hPSCs, related to Figure 3
Genes (693): NENF, CMKLR1, MROH5, CCDC149, GTF2IRD1, AGPAT3, TLE2, POLR2D, BANP, FBXW7, CHAC1, TEX101, COLGALT1, ZNF467, CLSTN1, MTSS2, TTLL2, DLG4, KLHL29, EGR3, C2CD4C, OLFM1, FAM204A, RIN3, LRMDA, FGF8, PALD1, RASGRP3, CCDC57, GP5, ADGRE5, RPUSD4, STMN1, SYNGR1, KLHL42, ZDHHC22, FOSB, TMEM132C, KCNG2, PTPN2, SMIM24, LINGO2, CRACDL, SKAP1, ARID3A, FAM53A, PLCH2, PDE6G, APC2, NTM, NPTX2, GALNT12, AADAT, NR5A1, CHP2, KDM4B, C4orf50, ITGB3, DOK4, MCF2L, RHBDL1, FGF18, TRIML1, SUMO3, DVL1, UTF1, ZFP36L2, FBXO24, KLHL35, TRPV2, CNNM4, PLEKHA6, HSBP1L1, RTL10, IL20RB, FAAP20, CELF4, PNPLA6, DPYSL4, CHLSN, OGDHL, DGKQ, SMAD7, ANK1, RRAGC, ASAP2, IFI6, GBX2, BCL11B, MEIS3, TRABD, NKX6-2, CAPZB, FSCN2, NNMT, NT5DC2, WARS2, OVOL2, TRIM29, EBF4, GGN, LZTS1, MMP23B, TBX20, THNSL2, PPFIBP1, PLXNA2, KRT8, SH3GL3, RHPN1, SLN, PGBD5, SHISA6, WDR45B, SORBS3, FGF3, SP2, C16orf86, HAPSTR1, MYOM3, ASPDH, PAPLN, ACRBP, LEFTY1, RHOB, INF2, TEX52, ASGR2, HSPB2, ISYNA1, TNFRSF11A, NEDD9, ZNF777, P2RX5, LAMC3, SOX9, PTK2, GLCCI1, ZBTB7A, C10orf105, CACNA1H, UNCX, MYT1L, GDF6, MBP, COL16A1, ALOX12B, VAV2, PRR20C, TMEM132E, DNMT3L, MRPL15, STK25, SMARCA2, DERL1, ERFL, LHX3, CD160, ADAP1, UBE2I, CIB4, HCN2, NADK, PLEKHD1, MICALL2, JARID2, METRN, CIMIP2C, NOTUM, ZNF703, MAP2K3, KRT3, PMEPA1, GORASP2, NMI, IFITM3, IQCK, EFNA4, SLC35E2B, GATA3, ILDR1, TCF3, KCNG1, NPM3, SH3PXD2A, NFIC, SRXN1, SLFN11, PCSK2, POU3F2, MEX3B, TUBA1C, ADCY7, TNFAIP2, LRCOL1, TLCD3A, COPS9, PLEKHG5, MPG, SOX17, TSPEAR, RAB11FIP4, SAMD11, CRYAA, PAX2, TET2, GTF3C4, TIAM1, ZNF385B, FADD, FOXK2, WWC1, FAM184A, SLC68A1, SLC3A2, BTBD19, KCNA5, SLC43A1, NLGN2, MAL, KAZN, WNT5A, NATD1, CSPG5, KLC1, PTPRN2, PPP1R37, ANKRD33B, AGRN, ELOVL5, SARDH, EVPL, HS6ST1, MELTF, BARHL1, ETS1, TMEM106C, UQCRFS1, AIRE, IMPDH1, SPSB1, SEPTIN5, SULT4A1, MVK, PPIF, PDGFA, DPP7, TM6SF1, CNTN2, ADAM11, NICOL1, OAT, PLD4, TMEM151B, STOX2, CCNK, GLRX, ZFP42, BTRC, WNT7B, SMOC1, MYBPC2, RGMA, PLPP2, TSPO, PLAC9, MOK, RINL, TAGLN2, ASB1, TUT7, SACK1F, USP2, BAP1, CDC25A, ADARB2, CIZ1, DPEP1, SPMIP9, VPS26C, MDFI, PNMA8B, ECE2, TTC1, TNFSF9, TSPAN4, SLC9A2, PAX7, KCNAB2, ACSF3, C1QL1, FBXL16, PSRC1, GPR50, PAK4, STK10, SOD3, SLC35F3, KRT72, ADRA1D, NAT16, GAD2, MMP17, ACO2, PFN3, SLC45A4, BNIP3, NKAIN4, ZBTB46, RGS10, PPP2R2C, PIEZO1, TPSD1, GPR26, TGIF1, ALPP, TMEM278, DDX39A, SLC29A4, WLS, ABCB6, FGFR1, REEP2, SLCO4A1, SOX8, ZBTB34, SECTM1, GRIK4, CLEC11A, PKP3, CNTROB, TSPAN17, MATN2, C14orf93, ZC3HAV1, FGFRL1, SYNJ2, C16orf78, SPEG, COL6A2, MADCAM1, TSC22D3, PXDC1, CREB3L3, ASPNAT, DNLZ, TIGD3, FASN, CDK20, ACTG1, ZNF627, ENPP2, F7, SKI, ACKR3, DYNC1LI1, ARHGEF1, INSM1, WDFY4, ADGRB1, SLC7A5, ABTB1, TACC3, TMEM275, MANBA, ROR2, ONECUT3, IFNLR1, TTC22, TNNC2, USF3, CLDN14, CUEDC1, IFITM1, CNPY1, GADD45B, LHFPL2, ELAC2, SAXO3, CD300A, SEC61B, TCEA2, CACNG8, STAT5A, DCTD, KCTD15, LHX6, MESP2, GPRC5C, SLC6A6, DAB2IP, RPS6KA2, GPR143, LAPTM4B, KBTBD12, TNFRSF18, CKM, TBC1D14, B4GALNT4, FOXC1, SHANK3, CDKN3, SKOR1, ZNF648, FGFR3, WASF2, PERM1, PTGES, MATN4, TM2D3, DMBX1, RHCG, IL12RB1, SUN2, RBP4, CAMKK2, SLC22A31, ADAMTSL1, IFFO2, GPATCH2L, CLUH, TBC1D16, KDM6B, GSE1, ITM2C, RASGEF1C, MYL5, BCORL1, PRXL2A, VIPR2, ELFN1, APLN, MOGAT3, STX2, CYB5R3, GPRC5B, ATG2A, LHX4, MPRIP, SPAG4, CYS1, SCX, FOXK1, B3GNT3, ARHGEF16, NCOR2, NAA60, WFS1, SOX4, LZTFL1, FOXL2NB, PPDPF, CUX2, CCDC33, UNC13A, MXRA7, HCRTR2, HEXIM1, ATF6, DCN, MYO1C, VMO1, CHRND, CNNM2, ARHGAP40, SLC16A8, C16orf95, ZNF32, CDC34, NBEAL2, PCDHGC4, CDH20, ABCG1, SEMA5B, MAF, TERF1, ZNF469, CCDC8, BEGAIN, CFAP46, TP73, KCNH2, TSPAN9, HOXB1, AMN, MLNR, STK32C, GPR12, GLB1L2, RAET1L, KLHDC7B, OTX2, CIROZ, TRIM65, PKP1, FLT3LG, ETV5, NKX1-1, STIL, PSTPIP1, IL17REL, DNAJA4, BAIAP2L1, SQSTM1, PUSL1, FAM181B, SLC16A3, GALNT14, GLT1D1, CACNA1I, ERFE, PDILT, AGO2, MAPK8IP2, OPCML, FZD5, AHNAK, ARHGEF4, TXN, TMEM132B, GCGR, SNAI1, ADCY1, CPEB2, RIMBP2, VPS8, HOXD10, GRIN1, TNS3, APBA2, WFIKKN2, GPR157, TLE3, GAL, LEFTY2, PHF11, MYL10, ST8SIA2, DOT1L, SLC8A2, NR2C2AP, ADORA3, PPP1R2B, E2F6, ANKRD30BL, DNAJB6, PLIN2, KCNQ4, DACT2, ATP8B3, C20orf96, USE1, SPRING1, CSMD3, PRSS36, SNX9, BRSK2, PIM3, LDLRAD4, HMGCL, TSHZ3, TLE1, MYL9, SNX24, BOLA1, GNG2, METTL24, OTUB1, CCNE1, MX1, OCA2, CYP24A1, FHIP2B, LINGO3, ARHGAP22, SPMIP3, ARID1B, LMTK1, SSTR5, CTIF, SOX15, RASA3, PARVB, TSNARE1, PLXNA4, RASAL3, NUDT14, TOR4A, RIN1, FIGNL2, PCSK6, GAPDHS, PXDN, DHX58, TRHR, LRTM2, APLP1, SLC13A4, GTF3A, HMX1, CREBBP, LOC124906010, CELSR1, USP8, DPM2, SLC15A1, KIAA1210, OTOP3, GGACT, SOX1, ASPSCR1, LMX1B, NOM1, RHOV, YWHAZ, SAC3D1, TNK1, EXOC7, ADSS1, SYPL1, CPT1B, CENPB, IDUA, ADRA2C, PDK2, PARP4, PRKCE, BCAN, NCR2, TUBGCP6, CELSR2, CARD11, MCC, UTS2R, CBFA2T3, AVP, NEIL1, SLC43A3, TMEM269, MAPK13, NSG1, GAA, ZNF536, ZNF579, GZMM, PLP1, ALLC, HAGHL, HOXA7, BCOR, SLC25A10, NRARP, CUX1, CATSPERZ, CAMTA1, ISL2, SHANK2, ERCC6L2, SLC4A3, KRT81, C8orf82, CALHM2, KCTD11, FZD7, GGT7, KCNS3, LGALS3BP, PHF19, UROD, CYRIA, ABHD16B, ABCB8, EEF1A2, OSGIN1, SHISA2, EPHA2, TIPIN, PDLIM2, PLIN3, NEIL2, STMN3, KCNC1, FGFBP3, MGST2, LDLRAP1, DDIT4, EXOC3L4, KLHL26, GRIK1, SNCG, EPHB3, ANO4, MPO

Column: mmc5.xlsx-hyper-methylated_DMRs-Unnamed_15
Caption: Table S4. Differentially methylated regions between LN-hPSCs and conventional/primed hPSCs, related to Figure 3
Genes (696): TSHZ3, LRMDA, CCDC8, ISYNA1, ZNF385B, TLE2, COLGALT1, ADGRE5, BAIAP2L1, GCGR, SPAG4, ZFP42, BNIP3, NADK, RASAL3, CDH20, PXDC1, C10orf95, TXN, RHOV, WNT7B, SLC3A2, NRARP, DDIT4, NT5DC2, CELSR1, TTLL2, C14orf93, SNCG, FADD, RIN1, LHX6, FOXK1, HOXA7, ELAC2, RHPN1, DAB2IP, CRACDL, PKP3, LZTS1, SNX9, LINGO3, MEX3B, METRN, BTRC, ATP8B3, GGACT, KCNH2, CATSPERZ, SEMA5B, ALOX12B, MANBA, ACSF3, MPRIP, KCNQ4, GALNT12, DVL1, CSPG5, USF3, ATF6, DDX39A, MOGAT3, PIM3, PRKCE, PLXNA2, ZFHX3, TSPAN4, NEDD9, RGS10, SLC4A3, MAF, TOR4A, WWC1, MAL, OTUB1, GPR157, NKPD1, ADGRB1, LDLRAD4, TRHR, ZNF579, CIB4, LEFTY1, MBP, EVPL, CLEC11A, PSTPIP1, ANK1, METTL24, TMEM269, PHF11, KLC1, CIMIP2C, AHRR, ZNF648, ACO2, OSGIN1, FIGNL2, CHLSN, IFFO2, MICALL2, TET2, CUEDC1, ZDHHC22, F7, WFIKKN2, ADORA3, TBC1D16, CAPZB, AGO2, COL16A1, PAX7, GZMM, CNPY1, PLIN3, HCN2, VAV2, CNTN2, CELF4, SORBS3, IL17REL, SAMD11, FOXL2NB, BRSK2, CD300A, PCDHGC4, FSCN2, MRPL15, GPR26, INF2, LRCOL1, UROD, KAZN, GSE1, NKX1-1, SP2, NR5A1, ISL2, NUDT14, ABCB6, CSMD3, CELSR2, ARID3A, DMBX1, FGFR3, RINL, GPR50, ASPSCR1, MMP23B, PKP1, CRYAA, TMEM275, PDLIM2, SUMO3, KCNG2, FBXO24, MVK, CDC34, TUT7, TM6SF1, PDILT, OAT, DNAJA4, CALHM2, ST8SIA2, IFI6, ADAMTSL1, CAMKK2, TNNC2, PDGFA, PRSS36, SAC3D1, C16orf86, LAMC3, SACK1F, MYL5, MAPK13, PHF19, PXDN, CUX1, FGFBP3, OCA2, NFIC, PUSL1, THNSL2, SLC35E2B, PAK4, BCORL1, C2CD4C, RIMBP2, CLDN14, ACKR3, RHOB, MEIS3, TP73, CHAC1, KDM6B, LDLRAP1, ZNF467, TLE1, C16orf78, PLEKHD1, SMARCA2, TUBA1C, DGKQ, CAMTA1, ASB1, TRABD, GLT1D1, TACC3, SLC43A3, SEC61B, VPS8, GRIN1, TRPV2, COL6A2, FGFR1, BEGAIN, SLN, NCOR2, WASF2, NPM3, TMEM106C, SH3PXD2A, ARHGAP40, TPSD1, SRXN1, IDUA, IFNLR1, ETS1, TERF1, SLC15A1, ADAP1, KLHDC7B, CREBBP, ZBTB46, CUX2, SLC6A6, SLC16A8, BAP1, UNCX, CIZ1, OTX2, MROH5, PIEZO1, ABHD16B, HEXIM1, SQSTM1, BCL11B, MAPK8IP2, VMO1, SLC9A2, EPHB3, CDKN3, USP8, GP5, REEP2, PCSK2, TBX20, DNMT3L, SPMIP3, RHBDL1, ILDR1, PPIF, RTL10, OGDHL, POLR2D, DOT1L, RASGEF1C, SECTM1, ADSS1, PTPN2, CTIF, IGSF9B, ZNF777, DPEP1, RRAGC, NICOL1, CKM, JARID2, SYNGR1, C4orf50, SEPTIN5, PDK2, SLC45A4, POU3F2, TGIF1, KCNC1, CLSTN1, FASN, DPM2, E2F6, C8orf82, WDFY4, PLXNA4, CYP24A1, CACNA1I, SYPL1, SARDH, CFAP46, PPP2R2C, KRT81, RPS6KA2, ETV5, KDM4B, DNAJB6, ANO4, GTF3A, FAAP20, MTSS2, ADCY7, SH3GL3, IMPDH1, PTPRN2, PERM1, STMN1, STOX2, GLCCI1, SNAI1, MYT1L, NNMT, SOX17, HAPSTR1, SMOC1, TTC22, EEF1A2, KBTBD12, KLHL35, SMIM24, ARHGAP22, UTF1, SUN2, PLEKHG5, DHX58, APLN, SHISA6, ECE2, ADRA2C, ZNF536, RPUSD4, ALPP, MYL10, B4GALNT4, AGPAT3, TSNARE1, LAPTM4B, FAM204A, RBP4, KRT8, MYL9, ASPNAT, OVOL2, SHANK2, SLC29A4, LHFPL2, PNMA8B, HS6ST1, KLHL29, DOK4, TNK1, C20orf96, SKOR1, SOX4, FZD7, MCC, CCDC149, COPS9, GALNT14, MYOM3, STX2, HSPB2, HSBP1L1, ZNF32, OPCML, FBXW7, FLT3LG, SPEG, SHANK3, PDE6G, ADCY1, SHISA2, ITM2C, PARP4, BOLA1, FZD5, IFITM3, SOD3, STAT5A, CCNK, TRIM65, NKAIN4, NPTX2, TSPO, TNFRSF11A, TEX101, TCF3, WNT5A, TTC1, AADAT, SPATS1, SYNJ2, PGBD5, GNG2, SLC8A2, TIPIN, STMN3, TNFAIP2, GLB1L2, SLC43A1, KRT3, PRR20C, ZNF469, CD160, NTM, PSRC1, FHIP2B, NKX6-2, WFS1, SOX15, B3GNT3, NATD1, STK32C, GGT7, WARS2, USE1, AVP, FOSB, MLNR, ZNF703, CBFA2T3, GRIK1, ELFN1, MPG, PRXL2A, DERL1, FBXL16, LHX4, APBA2, GGN, OTOP3, GTF3C4, FGF8, ARHGEF16, ASAP2, CNNM2, CARD11, RASGRP3, EFNA4, GADD45B, TMEM132B, PNPLA6, GATA3, TMEM132E, CDC25A, AHNAK, GPRC5C, UNC13A, LZTFL1, CLUH, DCTD, FOXK2, HMGCL, HOXB1, MESP2, WDR45B, MXRA7, RASA3, EXOC7, AIRE, MYBPC2, CYB5R3, TUBGCP6, LMTK1, NMI, MCF2L, NEIL1, GBX2, KCNA5, TAGLN2, ABTB1, ADAM11, ARID1B, INSM1, SKI, SKAP1, MDFI, ALLC, YWHAZ, P2RX5, SLC16A3, MOK, GPR12, KCNAB2, TSPEAR, PLIN2, LMX1B, HMX1, ERFE, GRIK4, ABCB8, TSPAN17, ZC3HAV1, LRTM2, NENF, CPT1B, SMAD7, VPS26C, PMEPA1, ERCC6L2, GLRX, CACNA1H, GTF2IRD1, TMEM278, GPR143, SPSB1, PTGES, ITGB3, PALD1, PLP1, KCTD15, SPMIP9, DCN, KLHL26, ATG2A, STK25, PPDPF, LEFTY2, FOXC1, ROR2, KCTD11, LINGO2, BARHL1, ZBTB7A, FGF3, BTBD19, WLS, TEX52, C1QL1, VIPR2, CMKLR1, CNTROB, ADRA1D, USP2, ASPDH, MAP2K3, C16orf95, PPP1R2B, ANKRD33B, C10orf105, TNS3, SLC13A4, PAX2, MELTF, SNX24, SLC35F3, CHRND, EXOC3L4, ARHGEF4, SLC25A10, CCNE1, MGST2, BCOR, GAA, SOX1, DLG4, TCEA2, GDF6, AGRN, IFITM1, NBEAL2, DACT2, NOM1, SOX8, ASGR2, SPRING1, CYS1, LHX3, KRT72, EPHA2, PPFIBP1, ONECUT3, FGFRL1, GPRC5B, SULT4A1, TLCD3A, SLCO4A1, UBE2I, SLFN11, LGALS3BP, PLPP2, MATN4, CACNG8, RGMA, ACTG1, TIGD3, ADARB2, SOX9, CNNM4, CYRIA, TRIM29, IQCK, EBF4, PLEKHA6, TSC22D3, BANP, TNFSF9, DYNC1LI1, NEIL2, ABCG1, PLAC9, RHCG, NAT16, TMEM151B, MATN2, OLFM1, CENPB, ELOVL5, NAA60, KIAA1210, DPP7, KLHL42, ANKRD30BL, TNFRSF18, DPYSL4, NR2C2AP, PLCH2, RAET1L, TSPAN9, PLD4, TMEM132C, TLE3, NCR2, CPEB2, APC2, MYO1C, STIL, ZNF627, CDK20, TBC1D14, GORASP2, UQCRFS1, CCDC57, SLC22A31, KCNS3, RIN3, TIAM1, ACRBP, SCO2, ENPP2, SLC7A5, SCX, FAM184A, PPP1R37, MMP17, BCAN, SLC68A1, EGR3, FGF18, NSG1, IL20RB, GAD2, TM2D3, PARVB, AMN, HCRTR2, SSTR5, MPO, CIROZ, GAL, IL12RB1, PCSK6, PAPLN, NLGN2, MX1, FAM53A, KCNG1, RAB11FIP4, DNLZ, MADCAM1, GPATCH2L, FAM181B, TRIML1, NOTUM, PTK2, HAGHL, PFN3, STK10, GAPDHS, APLP1, CCDC33, ZFP36L2, HOXD10, CHP2, UTS2R, CREB3L3, ZBTB34

Column: mmc5.xlsx-hypo-methylated_DMRs-Unnamed_14; mmc5.xlsx-hypo-methylated_DMRs-Unnamed_15
Caption: Table S4. Differentially methylated regions between LN-hPSCs and conventional/primed hPSCs, related to Figure 3
Genes (11): PTPN14, KCNH5, ZNF667, ZNF649, ZNF41, ZNF528, PIWIL4, SPTLC1, SDK1, PCDHA7, SASH1
